Gene lists read by software from the paper's tables and supplementary files (Rummagene). Names were converted to human gene symbols, whatever the organism studied; row order is not kept.

Genes (13): JUN, SOX9, HDGF, ZEB1, GC, GTF3A, TGIF2, CEBPB, JADE3, MYC, MAZ, NFE2L3, ZNF503
Column: epigenomes-09-00052.nxml-Table_1-Tissue

Genes (14): ZNF395, ZNF350, PAH, OVOL2, NR1I2, ZNF503, ZNF346, HNF4G, MAF, HOXA5, FOXJ3, GLMP, NR1H4, MXI1
Column: epigenomes-09-00052.nxml-Table_2-Tissue

Paper: PMC12731705
